Paper: PMC8346688
Source: Rummagene, which extracts columns of genes from supplementary tables. Genes are given as human symbols even where the study used another organism, and not in the table's order.

Column: mmc1.xlsx-BioID_versus_no_biotin-Gene_Symbol
Caption: Multimedia component 1
Genes (83): NME1-NME2 GOLGA5 ALDOC IGBP1 RBM5 NUP93 YWHAZ ANKS1A EIF3A CSTF2T PPP6R3 OLA1 ACTA1 NUP160 TUBA1C NASP UBFD1 EPB41 RPS13 DCTN4 ARFIP1 PDCD6IP KTN1 PARK7 YWHAQ TMPO RPS9 TPR LYPLA2 GDI2 IGF2BP1 PSMD2 UFL1 RPLP2 RUFY1 VCP DYNC1LI2 PRDX1 NUFIP2 SF3B3 HSPA5 HNRNPH3 SF3A3 CCT6A COPB1 CTPS1 TBC1D10B SRP54 ATP5F1B UTP20 DNAJA1 PSMA2 OCRL RTN4 H1-2 RPS25 HSPE1 RPSA MACROH2A1 ENAH PRDX2 DDX6 TPT1 TARDBP COPS5 SNRPE RBM10 RAN PSAT1 ACTB SNX2 ECD PIK3C2A EIF1 SMC4 ATP6V1A YWHAE DYNC1H1 AP2B1 CDC37 NUP155 TKT HARS1

Column: mmc1.xlsx-ox_BioID_versus_PBS-Gene_Symbol
Caption: Multimedia component 1
Genes (10): OCRL SRP54 SMC4 GDI2 DDX6 SF3B3 NUP155 ACTA1 COPS5 RBM5
